Source: Rummagene, which extracts columns of genes from supplementary tables. Genes are given as human symbols even where the study used another organism, and not in the table's order.

Genes (16): UBE2L6, CORO1C, SELPLG, C1QBP, PIK3C2B, ITGAV, TMPRSS4, CNOT1, EMILIN1, ZNF692, ILF2, ECT2, PPM1G, NELFB, NUDC, PIM2
Column: fonc-10-00931.nxml--Candidate_hub_gene
Caption: module size of all 17 modules calculated by the “chooseTopHubInEachModule” function are shown in **Table 1**  The candidate hub gene and gene numbers of all 17 modules determined by WGCNANUDCNDUF83PIM2C1QBPSELPLGCORO1CECT2PPM1GCNOT1PIK3C2BTMPRSS4EMILIN1ITGAVILF2UBE2L6ZNF692NELFB

Paper: PMC7338771
